Gene lists read by software from the paper's tables and supplementary files (Rummagene). Names were converted to human gene symbols, whatever the organism studied; row order is not kept.

Genes (7): ENO1, SFN, OGN, LUM, ACTA2, KRT5, PRDX1
Column: 12953_2016_Article_99.nxml--Gene
Caption: Table **1**  Differential expression of proteins in SCC/HPV-16 against control (without SIL and HPV infection)OGNACTA2LUMPRDX1SFNENO1KRT5

Paper: PMC5011847
